Paper: PMC5696538
Gene lists read by software from the paper's tables and supplementary files (Rummagene). Names were converted to human gene symbols, whatever the organism studied; row order is not kept.

Column: 41598_2017_16155_MOESM5_ESM.xlsx-S4_upstream_analysis_2week-Upstream_Regulator
Caption: that were significantly enriched based on their fold change and overlap p-values (Supplementary Table **S4**)  Supplementary Table S4
Genes (70): ATF3, ATN1, BCL6, BTG2, CDC20, CDK9, CREBBP, DBP, DLX3, EBF1, EEF1A1, EGR1, EHF, EIF4E, FOS, FOSB, FOSL1, FOSL2, FOXC1, FOXP4, GATA3, GLI1, GLI2, GLIS2, HES1, HOXC13, HR, JUN, JUNB, KLF6, MAFG, MAFK, MRTFA, MSX2, MYC, NCOR1, NFATC1, NFIB, NFKBIA, NKX2-1, NOTCH1, NOTCH3, NR2C2, NR4A1, NR4A3, NRIP1, PPARG, PPRC1, PSMB1, PYCARD, RARA, RORA, RUNX1, RXRA, S100A9, SMARCA4, SMARCB1, SMARCD3, SNAI1, SOX4, SOX9, SP1, SRF, TGIF1, THRA, THRAP3, TP53, TRIM28, VDR, ZFP36

Column: 41598_2017_16155_MOESM5_ESM.xlsx-S4_upstream_analysis_10week-Upstream_Regulator
Caption: that were significantly enriched based on their fold change and overlap p-values (Supplementary Table **S4**)  Supplementary Table S4
Genes (99): ACTN4, APP, ARNT, ATF3, BCL3, BCL6, BTG2, CARM1, CDK9, CEBPD, CLOCK, CREBBP, CRY2, DLX3, DNMT3A, EBF1, EEF1D, EGR1, EGR2, EHF, ELK4, ERG, ETS2, FOS, FOSB, FOSL1, FOXM1, FOXO3, GATA3, GLI1, GLI2, GLIS2, GMNN, GTF2B, HR, IFI16, IRF1, IRF2, JUN, JUNB, KAT5, KLF2, KLF6, MED21, MEF2A, MEF2D, MEN1, MRTFA, MYC, NCOA4, NCOR1, NCOR2, NFKB2, NFKBIA, NFKBIZ, NFYA, NOTCH1, NR4A1, NRIP1, NUPR1, POLR2A, PPARD, PPARG, PPP1R13L, PPRC1, PRDX1, PSMA2, PSMD10, PYCARD, RARA, REL, RING1, RORA, RUNX1, RXRA, S100A9, SIRT6, SKI, SMARCA4, SMARCC1, SNAI1, SOX10, SP1, SP2, SREBF2, SRF, TCF3, TCF7L1, TGFB1I1, TGIF1, THOC1, THRA, TP53, TSC22D3, UBE3A, USF1, VDR, ZBTB16, ZFP36
